Paper: PMC8695834
Gene lists read by software from the paper's tables and supplementary files (Rummagene). Names were converted to human gene symbols, whatever the organism studied; row order is not kept.

Column: RA-011-D0RA10932K.nxml--Gene_symbol
Caption: the AKT1 gene with the highest degree (24) was considered as a hub gene (**Table 3**)  Degree of values of target proteinsNAAAACP1CD81CYP24A1FABP3FFAR4MTNR1BFDFT1GPBAR1NR1H2PDCD4PTPN2THRAGSRTBXA2RALOX12CA5ACES2PLA2G2ASERPINA6PHLPP1PTPRFHSD11B2THRBPPARDBCHECA3CA4RORC
Genes (30): VDR CNR1 PTPN1 TRPV1 PPARA MGLL G6PD LDLR SREBF2 PTPRC HSD11B1 PRKCA PTPN6 NPC1L1 PLA2G4A AR LPAR5 CNR2 ESR1 FABP4 SRD5A1 CYP17A1 AKT1 SHBG FAAH ESR2 NR1H4 NR1H3 PPARG CYP19A1

Column: RA-011-D0RA10932K.nxml--Gene_symbol_1
Genes (29): CA5A CD81 FFAR4 SERPINA6 NAAA BCHE NR1H2 THRA CA4 CA3 GSR ALOX12 PLA2G2A CES2 CYP24A1 PDCD4 MTNR1B PTPRF ACP1 TBXA2R PHLPP1 PPARD THRB FABP3 FDFT1 HSD11B2 GPBAR1 RORC PTPN2
